Paper: PMC9248407
Gene lists read by software from the paper's tables and supplementary files (Rummagene). Names were converted to human gene symbols, whatever the organism studied; row order is not kept.

Column: noac050_suppl_supplementary_file_s2.xlsx-Supp_Figure_S4A_LB_Supervised-Gene_Symbol
Caption: methylome data from PitNETs and pituitary controls and other CNS tumors (lower-grade glioma/skull-base meningioma) (**Supplementary File S2**)  Click here for additional data file
Genes (186): TMEM184B IL16 STK35 NCAM2 RCAN3 DYRK4 TNFAIP6 TMEM63A HHLA2 MYO1D ERMARD CX3CR1 DHODH EML2 CCNH CPSF3 MACF1 HDGF RAD51D TMEM192 DCP1A KIF5C NXF1 ARHGAP15 HDAC4 MORF4L1 WDR20 ENO1 RAET1G MRPL12 STEAP1B TRIM39-RPP21 CNPY1 APBB2 LTA CPNE5 PM20D1 PYURF TRIM39 ZNF775 SORBS1 DAB2 MCM2 TANC1 SULT6B1 BRSK2 SLC38A8 COG5 NEURL3 ACIN1 RPH3AL TPRG1 PCDHB12 RUFY1 WNK4 DUS4L NDST3 LILRB1 FYCO1 PCYT1A GLRX2 LRMDA FOXN3 LY86 KANSL1L HERC3 SLC51A CYP19A1 TRIM6-TRIM34 HIPK2 TBC1D9 NINJ2 MTERF1 ADAMTS2 C1orf35 EDARADD HECA TAP1 DCHS2 TRPC3 ANKFY1 LCN2 REPIN1 HNRNPUL1 MATN4 PRKCZ GALNT12 EEF1G PRUNE2 VSTM1 MATN2 COL23A1 DEFA4 KCNG1 IQCE CD247 TMEM87A DST ZMIZ1 TUT1 CIT C1orf105 RCOR1 LYST CALR BEGAIN PRKCB TXNRD1 CPM NPC1 ACAD8 PSMB9 TNFRSF17 VWA3B HR FLOT1 MAPK14 STK38L CHFR UNC5D MCOLN2 LDHC ADAMTS16 RBPJL PCMTD1 STK24 EPHA5 ATP8A2 PILRB PRCC BLK PDCD1 CYB5D2 TRAF6 ERBB2 HIPK3 GBP2 PTPN21 PCDHB3 HGS DYNC1I1 RASGRP2 CHST9 ASPRV1 TBC1D7 RBFOX3 ATP2C1 FUT9 NR1H2 DENND3 RUNX3 FN3K ARG1 IL1R2 SLC25A10 SORCS3 ASCL2 CNDP1 TBCD CFAP92 RPL26L1 CXCR6 SEC14L1 BCAS4 C9 TRIM34 ACP6 NCK2 NAB1 AFAP1 TIMP2 AGAP1 TOX3 GPR156 IQCB1 CEBPE MYO3B ANAPC10 GALNS PIGC CUL3 DCDC1 SPMIP4 HBG2 NQO2 PTPN2

Column: noac050_suppl_supplementary_file_s2.xlsx-Figure_3E_IPA_Disease_Relevant-Gene_Symbol
Caption: methylome data from PitNETs and pituitary controls and other CNS tumors (lower-grade glioma/skull-base meningioma) (**Supplementary File S2**)  Click here for additional data file
Genes (17): CDH23 BRINP3 ESR1 ABL1 THRB KCNQ1 ARHGEF2 AEBP1 RET ABCA4 TGFBR2 HMGA2 MMP9 NCAM1 PADI2 FOXO3 MMP14

Column: noac050_suppl_supplementary_file_s3.xlsx-Supp_Figure_S4B_Serum_Supervis-Gene_Symbol
Caption: and 112 plasma DMPs (−0.23 > diff.mean > 0.25, P-valueFDR < .01) (Figure 2A; **Supplemental Files S3**)  Click here for additional data file
Genes (181): ANAPC7 NPAS3 CCDC57 SHLD2 NINJ2 LMTK1 RABGAP1L PROZ POU2AF1 OPCML COX7B2 TGFB1 LZIC ANKFY1 NMUR2 PACS2 SLC25A41 DIAPH3 NUP62 UNC13A WDR20 H1-7 NAA60 ATP11A C1orf35 ACAD8 ELFN1 GPR156 EPB41L5 ASPRV1 RFLNA SLC9D1 PAOX FAM221A SLC15A4 RPTOR TAF4 LRRC23 MICALL1 PLPPR3 CARS2 EIF3E CSPP1 CDH15 PRKG1 VTI1A TIMMDC1 HLCS PTP4A3 PHETA1 RBM46 REPIN1 MYCBPAP CD300LB GPN2 DENND3 ILDR1 COMTD1 THBS1 TBCD HLA-DRB1 AGFG2 NFASC UNC45B IFNGR2 NPHP4 CCDC97 UNC5D MPO PAH KSR2 NLRP1 FRA10AC1 CACNB1 CSGALNACT1 ZNF775 GOPC ZBTB44 LOXL3 ANKRD11 GPR52 POLR2G ATP2B4 MYO5B FOXK1 SLC25A52 ECH1 HLA-DQB2 ACIN1 CAMK2N1 STXBP4 ZC3H12D ENTPD8 COTL1 SIRAL2 SEMG1 HIVEP3 ABCG1 HLA-DMB TNXB TPPP ZNF106 S100A13 BAHCC1 PARD3 CTBP2 CFAP92 KIRREL3 GALNTL6 ZMIZ1 RASGRP2 CACNA2D4 MEFV COPS5 C4orf50 STX8 CYB5D2 SLC36A3 ANKRD33 ZFPM1 STRBP WNT6 IGSF21 ECE1 MYO15B AK2 PCGF3 PILRB MTERF4 C5orf63 GNG12 IGSF8 IMPA1 IQCE OGFOD3 USP29 KCNAB2 DYNC1I1 LTBR GLUD1 ITGA9 ZNF597 ZNF248 RBM23 UIMC1 SLC16A12 WIPI2 ZNF710 GAREM2 CHI3L1 FCER1G DUSP3 SLC24A3 SNTG1 COX11 NELL1 ZNF697 GPATCH2L ENO1 DCBLD1 KCNT2 IGF1R IZUMO1 DEFB116 IL4I1 S100A1 RFLNB NPSR1 PM20D1 PFKFB3 SP110 PXMP4 PPP1R18 C6orf136 LCE1B SP140 PF4 DOK1 NADK TLE2 IFT81

Column: noac050_suppl_supplementary_file_s5.xlsx-Figure_4B_Correlation_Analysis-Gene_Symbol
Caption: through the ELMER tool,32 in addition to broad-scale literature searches (details in Supplementary Methods; **Supplementary File S5**)  Click here for additional data file
Genes (102): RAB25 INSR LRMDA GLRX2 GPR156 UXS1 LCN2 PRKCZ ACAD8 ARID3A CALR PRKAG2 FCRL6 GCK PRKCA LSMEM1 CEBPE SLC2A5 TMEM63A CUL3 NDUFB4 IL6R TPRG1 USP35 TRAF6 CD247 STN1 HERC3 ZNF860 ATG9B C1orf210 MSI2 OSBPL10 DNER SCML4 CIT ARG1 PTBP1 JPH4 STK24 CYB5D2 HECA IL1R2 IER3 ATP2C1 TNFAIP6 DHODH EDARADD PLA2G7 PRCC HIPK2 TIMP2 CFLAR CEP41 TBCD RCAN3 SULT6B1 C1orf105 GNB3 MCOLN2 SKI FOXP1 RXRG ALDH1A2 ATXN1 BACH2 KLF6 ARHGAP23 NMT1 NCK2 SYT4 C1QTNF1 GALNS NPC1 CPM LTA THRB ARHGAP19 KIF5C CFAP92 PCMTD1 ZFP36L2 SIPA1 RNF150 PDLIM4 RNF145 TEAD1 AKAP6 ENO1 ARHGEF2 SHMT2 WDR20 AP2A2 RAB40B DNAAF1 GALNT12 CCNH HIPK3 HEATR5A PDCD1 GLI2 CDK5R1

Column: noac050_suppl_supplementary_file_s5.xlsx-Figure_4C_ELMER_Analysis_-_Neo-Gene_Symbol; noac050_suppl_supplementary_file_s5.xlsx-Figure_4C_ELMER_Analysis_-_Neo-Ensembl_Gene_ID
Caption: through the ELMER tool,32 in addition to broad-scale literature searches (details in Supplementary Methods; **Supplementary File S5**)  Click here for additional data file
Genes (15): SLC38A8 NMUR2 FOXP1 PM20D1 ATG9B RPS6KC1 FCRL6 LSMEM1 CAMK2N1 HDAC4 HMCN1 TRIM5 FRA10AC1 KCNT2 C1orf35

Column: noac050_suppl_supplementary_file_s5.xlsx-Literature_Search_-_Functional-Gene_Symbol
Caption: through the ELMER tool,32 in addition to broad-scale literature searches (details in Supplementary Methods; **Supplementary File S5**)  Click here for additional data file
Genes (70): TSC2 HDAC4 KLF6 CREB3L3 PFKFB3 CEBPE NCOR2 ATP2C1 RPTOR RET UNC13A ARG1 MMP9 IL12A IGF1R PTBP1 CD247 PRKCZ PRDM16 MSI2 MMP14 DHODH MCOLN2 GLI2 RASGRP2 FOXO3 LTBP4 PSMB9 GALNS CALR ATG9B CACNA2D4 IL4I1 USP35 ATXN1 FOXP1 TRAF6 PRKCB AZIN1 UNC5D PRKCE BACH2 MAPK14 TGFBR2 ALDH1A2 ITGA9 TIMP2 ANAPC10 CYB5D2 SHMT2 AEBP1 NMT1 RUNX3 CUL3 TEAD1 HEY2 CDK5R1 RXRG LCN2 GNG12 THBS1 IL1R2 PRKCA DNER CD44 HECA ARID3A ATP2B4 SRGAP3 FCER1G

Column: noac050_suppl_supplementary_file_s4.xlsx-Supplemental_Figure_S4C_Plasma-Gene_Symbol
Caption: (−0.23 > diff.mean > 0.25, P-valueFDR < .01) (Figure 2A; Supplemental Files S3 and **S4**)  Click here for additional data file
Genes (195): HMCN1 ATP8B4 CAPN8 SUB1 AGAP2 TAS2R14 RUNX3 ANAPC10 SARM1 WDR20 STX8 ARHGAP22 GBP2 ARHGAP32 ADAMTS16 AGAP1 BCL6 SLC51A NR1H2 ANTXR2 COTL1 IL1R2 PDCD1 GALNS TRIM39 SDK1 DCP1A BLK PSMB9 CNPY1 LDLRAP1 TMEM63A ARHGEF12 RAD21 NKX1-1 PRKCZ SEC14L1 GLRA1 CPSF3 GNG7 RIC1 NCK2 GARIN6 PCCB LRRFIP2 CD247 BMP10 STK24 GABRB3 AIM2 CHI3L2 ARG1 SULT6B1 MINDY4 NCOR2 LTA KLF5 TP53RK KANSL1L SLC7A1 DENND2D HECA GM2A LDHC TPRG1 TNFRSF17 CD53 CDC25B MAD1L1 HS1BP3 SCMH1 PTDSS1 TAS2R20 KRT28 CSGALNACT1 TCERG1L AFAP1 XRCC5 DAZAP1 LRMDA GPR156 CD63 RASA3 ITPRID1 TRIM34 HIPK2 TMEM184A FARP1 HDAC4 TAP1 MARCHF4 TSPOAP1 DLG2 HIVEP2 IL12A PCYT1A TRIM39-RPP21 ERMARD TSHR NRG1 TRIM6-TRIM34 CIT ATG7 CYP4V2 MAP4K5 HBG2 SLC45A4 DIP2C GABRA5 GLRX2 TNFAIP6 TRIM5 SLC34A1 MAPK14 SLC13A3 SH2D4B CX3CR1 ABR LTBP1 RASGRP2 KIF1A CAND1 TMEM177 PCMTD1 RUFY1 WDR1 RCAN3 SFT2D1 ANKFY1 PRH1 NINJ2 AMD1 TAF4 MCF2L ATL1 MCOLN2 ZNF532 FXR1 CORO1B GALNT12 DPM2 ARMH4 PRKCE RPH3AL CAPN14 DLGAP2 FLOT1 PRKCB CCDC57 BCKDHB SDF4 VGLL4 TBCD CYB5D2 CBFA2T3 FGD4 RREB1 C4orf36 CD44 OGFOD3 ACAD8 RAD51B DOK2 EXPH5 CPM VARS2 ELMO1 CEP128 CPNE5 OSBPL8 NBEA EIF4G3 ANKS1B H1-7 AFF3 TIMP2 MAG CREB3L3 BHLHE40 HHLA2 LYST DCDC2C CDC42BPB GRK4 PTPRCAP HOOK2 HOPX COL3A1 SUPT20H BCL11B CATSPER4 C1QTNF4 PRR4 NFASC PTPRU
